Gene lists read by software from the paper's tables and supplementary files (Rummagene). Names were converted to human gene symbols, whatever the organism studied; row order is not kept.

Genes (17): NR4A3 VDR IL5 IL22 IL4 FOS NR4A1 MYB NFKBIA ZBTB16 POU6F1 IL10 TCF7 BATF3 GAPDH RBPJ GATA3
Column: 13059_2016_957_MOESM2_ESM.docx-5-BATF3

Paper: PMC4866375
